Paper: PMC12881002
Gene lists read by software from the paper's tables and supplementary files (Rummagene). Names were converted to human gene symbols, whatever the organism studied; row order is not kept.

Column: 520_2025_Article_10301.nxml-Table_2-ID
Genes (8): C2, C3, C4A, C5, C6, C7, SLC10A4, SLC10A7
